Paper: PMC10714032
Source: Rummagene, which extracts columns of genes from supplementary tables. Genes are given as human symbols even where the study used another organism, and not in the table's order.

Column: JEV2-12-12393-s001.xlsx-ST10-Supplementary_Table_9
Caption: Raw datasets from Müller miRNA OpenArray and EV proteomics are available in Tables **S1**  Supporting Information  Click here for additional data file
Genes (60): AGO1, AGO2, AGO3, AGO4, CHMP2A, CHMP2B, CHMP4A, CHMP4B, CHMP4C, CHMP5, CHMP6, ELAVL1, FMR1, FXR1, FXR2, HNRNPA2B1, IGF2BP1, IGF2BP2, IGF2BP3, IST1, PDCD6IP, RAB11A, RAB11B, RAB27A, RAB27B, RAB31, RAB35, RAB5A, RAB5B, RAB5C, RAB7A, RAB7B, RAB9A, RAB9B, SNAP23, SNAP25, SNAP29, SNAP47, STX1A, STX1B, STX2, STX3, STX4, STX5, STX6, TARDBP, TSG101, VAMP2, VAMP3, VAMP4, VAMP7, VAMP8, VPS28, VPS37A, VPS37B, VPS37C, VPS37D, VPS4A, VPS4B, YBX1
